Paper: PMC4217743
Source: Rummagene, which extracts columns of genes from supplementary tables. Genes are given as human symbols even where the study used another organism, and not in the table's order.

Column: pone.0110996.s002.docx-0-Receptor
Caption: ethidium bromide staining on a BioRad Chemidoc XRS imager. Primers used are listed in **Table S1**  Expression of P2X/Y and TRPC receptors in primary astrocytes. (a) Expression of ionotropic P2X receptors in primary cortical and striatal astrocytes was determined by reverse transcriptase-PCR (rtPCR) and indicated that all P2X receptor subtypes are expressed in both cortical and striatal astrocytes. (b) Metabotropic P2Y receptors were broadly expressed in cortical astrocytes except P2Y4 and P2Y13, whereas striatal astrocytes expressed all P2Y receptors. (c) Expression of TRPC subfamily receptors was determined by rtPCR. TRPC receptors 1–4 were detected in primary striatal astrocytes. Results are representative of 2 independent experiments in separate cultures of primary astrocytes.(DOCX)  Click here for additional data file
Genes (7): P2RX1, P2RX2, P2RX3, P2RX4, P2RX5, P2RX6, P2RX7

Column: pone.0110996.s002.docx-1-Receptor
Genes (7): P2RY1, P2RY12, P2RY13, P2RY14, P2RY2, P2RY4, P2RY6

Column: pone.0110996.s002.docx-2-Receptor
Genes (6): TRPC1, TRPC3, TRPC4, TRPC5, TRPC6, TRPC7
